Source: Rummagene, which extracts columns of genes from supplementary tables. Genes are given as human symbols even where the study used another organism, and not in the table's order.

Genes (19): SH2B3, SF3B1, ZRSR2, ETNK1, STAG2, TP53, FLT3, IDH2, SETBP1, CBL, DNMT3A, KRAS, ASXL1, SRSF2, TET2, RUNX1, U2AF1, EZH2, BCOR
Column: 41467_2024_54290_MOESM1_ESM.pdf-12-Gene

Genes (18): IDH2, U2AF1, TP53, ASXL1, SF3B1, TET2, BCOR, STAG2, PHF6, EZH2, SH2B3, RUNX1, BCORL1, GNAS, SRSF2, GATA2, DNMT3A, NF1
Column: 41467_2024_54290_MOESM1_ESM.pdf-13-SF3B1

Genes (811): FDPS, SOCS3, NOP53, LDHA, SEC62, TOPBP1, HACD1, H2AC16, PLAC8, DDIT4, RSRC2, TMEM160, MANF, COX17, MIF, H1-4, ARID1B, METAP2, FBXW9, NAP1L1, TKT, CXCL2, EGR1, BATF, ABI3BP, CYBA, HNRNPR, RPS3, CFH, TOMM20, MRPL33, IGFBP7, PTGIR, NFE2L2, NDUFA1, TAF1D, BMP2K, C21orf58, ATF7IP2, PIGP, RPL36A, RGS10, APEX1, RBM25, AIG1, DIAPH1, NDUFAF3, TM2D3, SYTL4, THOC2, ERV3-1, PCMTD2, NLK, SORL1, SLC2A3, XRCC5, H2BC15, PTGS2, MAT2A, ATP2A2, HBB, PHLDB2, GSTP1, BIN2, SH3BGRL, HINT2, IFI6, LYZ, MAP7, FUS, THRAP3, CXCL3, TZMP1, CALHM6, MXD4, KHDRBS1, CDCA7, GABARAPL2, ABRAXAS1, SMC4, DEPP1, INSIG1, RBBP4, MPC2, NONO, YWHAB, PTGES3, HMGB1, RAB27B, KRT10, MACF1, ARGLU1, ELF2, ARID5A, SLC38A2, PHKB, COMMD3, VWF, ABRACL, DYNLL1, HNRNPDL, IER2, CLPX, GPSM2, HCST, ZFP36L2, MYLIP, ELMO1, SOD1, DPH3, RPS10, GYPC, UBXN7, MRPL17, CENPU, RNF114, SF3B2, JUND, NFKBIA, PLSCR1, RO60, HIGD2A, CENPX, DDX18, CAPN1, NOB1, RPS2, BRD7, ZBTB11, IDS, FAM204A, TLCD5, GPX4, PGM2L1, EPM2AIP1, NSMCE3, ORAI1, EVL, C1QTNF4, CD82, TXNIP, CAPZA2, KLF10, DNMT1, ADA, MZT2B, H1-0, SMARCA4, NR4A2, TLE4, BRAF, N4BP2L2, HSPB1, FABP5, SNX5, SNRPD1, HIPK1, FTH1, SLC25A5, PSMG2, HSPA1A, PMPCB, ENY2, KLHL24, MYADM, AHR, SBDS, CACYBP, SYMPK, DECR1, TMA16, UBE2D2, IFITM2, STK26, FOS, POLR2L, BNIP3L, DRC8, BTN2A2, LRRFIP1, EEF1B2, SMIM10, HERPUD1, TOP2B, TENT4B, GIMAP1, ZFYVE21, FDFT1, ZCRB1, ACTR2, BAG1, LUC7L3, DUSP6, TIMM13, ACTN1, NDUFB4, NXT1, PIM3, LGALS1, H3-3A, NPDC1, TSPO, TNFSF10, RIPOR2, MPST, HMGB3, ARL4A, NREP, PNN, TRIR, AZU1, S100A4, SNRPG, ARID1A, STMN1, CHML, SERPINB1, UCHL1, TAGLN2, RPL23A, LSP1, COTL1, MAFF, H2AC6, MPHOSPH8, STX4, EVA1B, ITGA4, DDX21, ACAP1, SUGP2, GSTM3, CLEC11A, PROM1, SMIM24, GUCY1A1, MACROH2A1, UCP2, RGS18, DYM, SCN9A, ADISSP, TCF7, MT-ND4L, STMP1, FOXP1, RPL5, RPA2, ETHE1, PURA, FADS1, C3orf80, H1-10, RPS27, HMGA1, CCDC85B, CYBRD1, TUBA1B, IP6K1, ZNF581, CEBPZOS, RPL12, JUNB, GAPDH, SLC25A6, ING4, SYF2, H4C3, MT-ND1, PPP1CC, ID1, MT-ATP6, MLLT3, NANS, TPST2, CTSW, RBM39, SVIL, RRBP1, EEF2, RBM3, SEC61B, FTL, DNAJA1, IL6ST, SMARCE1, RPL26, H2AC19, PNISR, CCPG1, PNRC1, PRTN3, CPSF6, CHCHD10, DDX5, MAP4K4, CLU, CXCR4, ANXA1, NPM1, EGLN3, ZNF493, CSF3R, NCKAP1L, CD63, GTF2I, STK32C, RAB37, SELENOW, ATP5MF, PPP1R12A, PDZD8, SQLE, CISH, CHORDC1, LTAP1, N4BP2, PSAP, MSH6, TMA7, PRMT2, IREB2, NDUFA8, SRSF6, TNRC18, DAZAP2, LAT2, GADD45B, LIMCH1, CASP3, MT-CO2, ICAM2, TYW3, PEBP1, PTPN7, CD38, CRHBP, DDX3X, BTK, CCNG1, AKR1C3, IRF2BP2, IFRD1, MTCH1, SELP, PAPSS1, H2AC25, KLF5, RPLP2, IRF9, DYTN, LMO2, HSPA5, UBAP2, NASP, H1-3, CCND3, IL18, COX5A, HLA-DRB1, INPP4B, PFDN4, LSM10, GDI2, MID1IP1, KRTCAP2, CFAP36, ATP2B4, GALNT1, RAD23A, WASHC1, PTAR1, MCL1, ID2, GSE1, DDX24, DDAH2, ZBTB37, MIS18BP1, RPL34, PTEN, CYCS, KDM5B, HSP90AA1, SKAP1, PTMS, H2BC5, ADGRG6, TCEAL2, ZBTB7A, NUCB2, PGM5, MYL6B, ZBTB10, C6orf62, TACC3, IER5, HLA-DMB, ARLN, ROCK1, NMT1, NRDC, BHLHE41, EIF4B, NDUFC1, EIF2AK1, ACBD6, STAT1, SNCA, H3-3B, RPL37A, ATP6V0E1, OLA1, ATP5MC2, SPOP, CRELD2, HPGDS, PLXNC1, PABPN1, STT3B, SAT1, CNPPD1, DOCK11, CPA3, CAPN7, TOMM7, APLP2, RTRAF, LPGAT1, VMP1, MT-ND6, NTHL1, H2AC20, PRDX1, TRIM56, TCF4, DUSP2, BEX1, SPTLC2, INKA1, TPT1, H2AJ, TUBA1A, TM4SF1, NCF4, ECI1, H2AC12, HLA-DPB1, ITM2B, TUBA4A, SMARCC2, PHGDH, STXBP3, RNASEH2B, RTL8A, TMEM163, CITED2, KLHDC8B, MT-CO1, GIMAP7, CALCOCO2, ATF3, AP1S2, TPM4, TSC22D1, RTN4, RSRP1, REXO2, ATP1B1, UBL5, CKAP2, AMD1, HDLBP, TP53INP1, CEBPB, ANKRD12, CHD2, MSRB2, NHLRC3, SELL, TAF3, CDCA7L, TPRKB, SUSD3, PLAAT4, H2BC3, PTRHD1, ELF1, UPF3A, NCOA4, RPL23, NKX2-3, MT-CO3, S100PBP, RNF130, SPN, HOXA5, PIKFYVE, EPSTI1, SRP72, NME2, CIRSR, RPL13, B3GNT2, PTMA, SMARCC1, DARS1, IP6K2, CDK6, CALR, PRXL2A, SUB1, CCNH, CAMLG, MAX, ITM2A, RPL21, CXCL8, PCNT, MEPCE, SMC3, IGLL1, TMEM141, ARHGEF6, HSPH1, ARF4, CALM1, HCLS1, CD44, GRB2, HDAC2, AREG, SPAG7, RPS11, CD69, H1-5, RBIS, TRMT112, GGCT, RPL22L1, SELENOP, HNRNPA1L3, CPNE1, PHACTR1, PPP2R5C, DHX40, CYTL1, THRB, BAALC, HSP90B1, PYURF, DRAP1, TTC14, NOC3L, TMSB10, GOLGB1, CCDC88A, MARCKSL1, BST2, RAD21, AVP, EIF1AY, XBP1, EGR3, IDH2, G3BP2, HAUS1, PLEK, MATK, SERF2, HBD, RNF10, SOCS2, TUFM, REC8, EIF4A2, CCDC42, MTHFD2L, CHD3, HSPA1B, NSUN6, RPS3A, NEURL1B, RBM17, AHNAK, ICAM3, MED12L, PCLAF, LKAAEAR1, FOSL2, CNN2, ATRX, DNMT3A, ZBTB20, PYCARD, PDCD4, RPL38, DUSP23, PPP1R15A, IRF1, EIF5, TMEM87A, YBX3, VMA22, SKP1, JARID2, HPS4, IFITM1, PLIN3, TUSC1, RSBN1L, THUMPD1, PLAGL1, CCAR1, PFDN2, IQGAP2, ZNF207, LAPTM5, PIP4K2A, IL1B, PCBP2, CAPNS1, APP, GATA2, PGAP4, HNRNPU, BSDC1, MT-ND4, SLC12A6, PQBP1, IL1R1, MPZL2, TTC3, RPL36AL, CCT8, NAA38, SPTY2D1, ZFP36, GOSR1, UPF3B, CPPED1, GMFG, EEF1A1, RPS4Y1, TLN1, MEX3B, BLVRB, MSI2, PPID, SPRY1, SOX4, CTSD, TSC22D3, TACC1, CDH7, MMRN1, APMAP, PDZK1IP1, COX14, RPS21, GANAB, ARMH1, PTGS1, LY6E, SRSF5, SELENOM, ISG15, IFITM3, RPL8, MPP1, MIDN, ATP5MC3, PHACTR4, NUFIP2, DEPTOR, CAVIN2, BEX2, FMC1, FOSB, EPS8, ACTG1, PCNP, PREX2, H2AC15, MPO, TNFSF13B, PCF11, FNIP1, SOX18, TIMP1, HLF, CTNNBL1, ANXA5, ELOVL5, WTAP, EIF3A, NR4A1, SOCS1, COA3, LDHB, RALBP1, LGALS9, SRSF7, GPR146, CAT, ZNF439, IRAK3, RNASEH2C, MRPS15, FAM117A, DDX3Y, SLC39A3, BEX4, NDUFV2, TAF9, YRDC, ARL6IP1, WDR83OS, PIM1, HSPA8, MTRFR, PPDPF, TMEM59, MYL12A, DUSP1, LAPTM4B, C15orf61, ZBTB1, TAOK3, MED13L, RPS29, ANKLE2, ZNF169, ORAI3, ATP5F1C, CST3, NDUFA13, TRA2A, MTLN, BCAS4, CPLANE1, SRRM2, PARP1, MEA1, EMCN, TNFSF12, HLA-C, HNRNPC, WBP4, ERG, TSR2, NMI, RHEX, ANKRD28, TRANK1, ZC3H13, MYC, ZYX, BTG2, MRPS18C, NAMPT, TUBB4B, PIK3R1, CAPRIN1, ANP32B, DHPS, HOXB2, KLF6, CCNL1, DMAC2L, COMMD6, SLTM, CHIC2, NT5M, RPL7L1, HMGN5, MTIF3, FADS2, JUN, EIF3M, FRG1, H1-2, CD151, FXYD5, ATF4, COX6B1, NDUFA3, CNTRL, SCAI, HSPE1, EZR, EIF3D, MZB1, GOPC, H2AC8, PSMA2, MT-ATP8, MTURN, HOXA9, PCBD1, YIPF4, NFKBIZ, ATP5F1B, MZT2A, SERTAD1, CBX3, SMARCD1, RGS19, SERPINE2, S100A6, TMEM165
Column: 41467_2024_54290_MOESM4_ESM.xlsx-Supplementary_Data_2-Unnamed_3

Genes (60): NCR3LG1, SEMA4A, IGF1, RPS19, MIF, LCK, IL18, TIMP1, TNFSF10, CD48, IFNG, CD28, LTB, TGFB1, PDGFD, SELL, FASLG, AREG, COPA, HLA-F, CCL4, BMPR2, TNFSF14, CCL3, ANXA1, TNF, TNFSF12, CCL4L2, TNFSF13B, CXCL2, BAG6, CCL3L1, CSF1, C5, MDK, CD58, LGALS9, HLA-E, PF4, CD72, IL15, SELP, CD70, HGF, JAG1, APP, IL1B, SIRPG, CD1D, CCL5, GRN, VEGFB, PTPRC, CD40LG, SPN, CD99, FAM3C, FLT3LG, CD200, CXCL8
Column: 41467_2024_54290_MOESM7_ESM.xlsx-Supplementary_Data_5-Unnamed_3

Genes (78): NCR3, TNFRSF13B, F11R, KIR2DL3, ICAM1, SORL1, CD44, LTBR, TGFBR3, HLA-C, CCR1, CXCR3, BMPR1A, CD244, TNFRSF17, FAS, TNFRSF14, TNFRSF1A, VSIR, LILRB1, C5AR2, ADRB2, TNFRSF10A, LILRB2, HLA-DPB1, TFRC, NOTCH2, LAMP1, DPP4, CD200R1, IGF1R, CD27, SEMA4D, PGRMC2, KIR3DL1, CD46, TNFRSF25, SIRPA, CD40, CD2, C5AR1, CD86, CCR5, PDGFRB, KLRC2, PILRA, PLAUR, CD47, ICOS, PLXND1, CD74, LRP1, ADGRG5, KLRK1, TNFRSF1B, FLT3, SORT1, RIPK1, FPR1, ACKR1, SELPLG, CSF1R, NOTCH1, FFAR2, IL15RA, KLRC1, CNR2, FGFR2, FCER2, CD22, TNFRSF13C, CLEC2D, TNFRSF10B, IDE, SLC7A1, HAVCR2, CCR3, SLC1A5
Column: 41467_2024_54290_MOESM7_ESM.xlsx-Supplementary_Data_5-Unnamed_4

Genes (1877): LAPTM5, LRRK1, NDUFB10, PPM1K, KIF5B, UBE2M, MPLKIP, C9orf43, DOCK1, KBTBD12, SH3BGRL3, SEC61B, NAA38, HAUS2, ZRANB1, PPIA, ANKRD36C, EIF5, LSG1, LYN, NPIPB5, WDR70, ERH, MAP3K2, ZC3H13, PMS2, LAT2, TOMM22, NHLRC3, ZNF518A, MYO5C, GCC2, WBP4, H4C3, PSMD11, HNRNPK, MAPK6, GNL3L, OGFRL1, FASTK, TP53I13, RASGRP2, RBM12B, TMED5, CALM1, ZNF726, SNX14, CCDC85B, HAT1, TLK2, RBL2, KDM4C, PRRC1, JMY, SYNC, IL18, DHX37, HGF, PHB1, HMGN1, PPP1R12A, HNRNPU, CYFIP2, ARL6IP5, WTAP, UBE2B, SMAD4, FOCAD, USPL1, PBX3, SEC24B, AGFG1, HOXA6, ARHGAP21, DDT, PHIP, ZFR, RIOK3, PARP8, PUM2, DPM3, RSL1D1, ZFHX3, CCNT2, AHDC1, SPG11, DNMT3B, DNAJC21, SERAC1, CDK5RAP1, SKIC3, BRWD3, U2SURP, UBAP2L, TAF1D, SEC24D, FRYL, NPEPPS, SLC35E1, SLC8B1, TGFBRAP1, MKLN1, PREPL, UBE3A, GGNBP2, USP16, DDX27, TRMT112, CAT, SNRPF, PSMA1, NOP56, PAN3, PDHA1, KDSR, MMUT, XRCC5, BRD10, KPNB1, CNTRL, SQSTM1, SAP25, APEX1, PPP1R14B, PIGK, TMSB10, GBF1, CRYBG1, PIK3C3, ABCF1, BLTP2, CCDC171, MLC1, SLK, SYPL1, ATP6V0E1, RHPN1, ATP5MG, SPPL2B, IGBP1, HAPSTR1, PRDM2, MT-ND6, PLEKHA2, RSRC1, VPS54, ABHD17A, PLEKHJ1, ZMIZ1, SH3RF1, DICER1, SYTL1, REST, COMMD3, ITGB2, CIRBP, DDX59, WAPL, EIF4B, CENPC, SLC25A6, NSD1, UBR2, ITM2B, GORASP2, RNF213, LNPEP, COPS3, IDH3B, UBR4, DDX39B, NDUFB4, TRIM65, ARID2, SARAF, HMGA2, ARID4A, BTAF1, TRAPPC1, GUF1, TSNAX, FNBP4, STXBP5, CWC25, MYCN, P4HB, NDE1, PSMG2, TOPORS, SIRT7, ERAP2, RNF115, TEC, RB1CC1, KIAA1143, HIF1A, C3orf80, GNB2, PPP3CB, PCED1A, PTPMT1, SP1, NDUFA13, LMNB1, AP1G2, WDFY2, CCT3, CCDC174, PRDX1, ERCC1, XYLT1, EPS15, EEF1E1, COX4I1, ACOT11, MIS18BP1, TLE4, MT-ND4L, DDX24, MYL6B, ATP5PB, UPF2, ZNF711, FABP5, GTPBP4, ERBIN, SMG7, PTBP2, SERP1, CPEB4, FAM120AOS, NKTR, PRP4K, YAF2, RPA2, TMX3, ZNF236, OST4, DNAJB12, MLKL, CCDC88A, TXK, METTL3, SF3A2, DHX40, RBM15, TM2D1, MED23, PSMA4, DCAF7, CCDC125, POGZ, ADGRA3, CHORDC1, FAM111A, DDX17, HECTD4, SRSF5, FADS1, DNAJB14, IBTK, BAHCC1, SAFB, KDM6A, ZNF316, HGSNAT, PRPF38B, KMT2C, SRSF11, HEATR1, GAPDH, SPNS3, AP3B1, ZEB1, NDUFAF6, CALM2, CAPN7, KLF6, NACA, CSGALNACT2, MTA1, TAGLN2, KLF2, BRWD1, ZMIZ2, LARP7, MBTPS1, RPLP2, RLIM, PRKCSH, MTURN, IL2RG, USP14, UBA7, USP36, PIM3, TCF7L2, CGGBP1, RELCH, SLC3A2, NDUFA12, TRNT1, H2BC15, TOX, MYSM1, HNRNPA1, DAZAP2, ACAP1, RBM4B, SYK, CARD8, ETF1, GMPS, PTAR1, ATN1, UQCC2, SESN3, WDR49, SREK1IP1, BBX, UQCR10, GBP5, ADGRG6, RBM42, PTBP1, CAND1, LAPTM4A, SMIM24, CNTLN, CHD9, MFF, MAP4K4, LTV1, ZNF292, MARK2, KPNA5, WDR48, SNRPG, ICAM2, SENP5, REV3L, EWSR1, CREG1, NUMB, SOD1, SRSF3, DYNLT1, CASD1, SNX2, DCAF8, HSP90B1, TARBP1, CEP290, DHX15, PTPN6, SOS1, BCL3, PARN, SLA, GIGYF2, KDM2B, FKBP2, NUCB1, SLC35H1, HNRNPAB, BLTP1, UFL1, ZNF814, NMT1, RABAC1, TIA1, ZNF544, ZBTB16, ZNF91, CPD, COQ8A, ZFAND5, RBM5, MRPL16, RPLP0, NDUFS2, STRN, ZNF700, NDUFS7, EPM2A, MRFAP1, COX5A, FAM204A, PCMTD1, BID, NOL8, TAPBP, BIN2, ATAD2B, B2M, NFKBIA, SRFBP1, PKN2, NDUFB8, NFE2L2, GGA3, MARF1, DDX21, MRPS26, HSPA8, CCDC186, H2AZ1, SRP14, OXR1, UBXN4, KLF11, ZNFX1, DHRS7, SDHC, CLK1, CHD6, TRIM11, ATRAID, MRPL52, NIPBL, VIM, TNRC6B, H3-3B, TBL1X, PI4KA, TMEM80, CENPT, HLA-DRB1, HDLBP, TM9SF4, DENND5A, PLCG2, SNX13, JUN, SPCS1, ANKRD11, NAPRT, CTDNEP1, ANAPC4, CIRSR, EEF1D, RHOT2, SNRPD2, SREBF1, XBP1, EPC1, TP53BP1, SPIN1, RAB8A, GPATCH2, CSNK1G2, EIF3L, CEMIP2, DIDO1, PKD2, TXLNA, MYADM, PRKAB2, ERP29, EIF5B, ARAF, PCNT, C12orf57, PET100, ATXN7L3, BST2, ATP1B3, PELI1, DYRK1A, WRN, JTB, ZNF326, COMT, KIT, ZBED1, FANCA, TUBA1B, P2RY8, MICAL3, USP48, ELMO1, OXLD1, NCOR1, OSGEP, CCDC180, FBXO11, NDUFS3, SMC2, CLTB, SRRM1, MED13, PCNA, RAB2B, HERC3, SIKE1, SUMO2, STK38L, CCDC47, CD99, HDAC2, NAPG, EID1, JRK, CCSAP, SFPQ, TOMM7, ZMYM2, PRKD2, TEX264, CD302, SPOP, DBF4, NAA15, TMEM87A, HNRNPF, ZMYM4, CDK12, DNAJC13, MBD6, GIT2, PRDM16, HCST, GOLGA8B, GNAS, ENOSF1, SSBP2, LPGAT1, PSMC5, EIF4G3, MESD, RAN, CYB5B, ATP5MJ, COMMD4, SRRM2, SOX4, STAU1, OSBPL9, S1PR4, HLA-DPB1, PDCD6IP, TDP1, USP24, HNRNPDL, KDELR1, GNAI1, UBA52, MYO9B, GATAD2A, TCF12, GNB4, LIAS, DAGLB, GSTO1, TMC8, CCDC152, IFT74, SLC38A2, NUP88, FAM8A1, PHLPP1, ARRDC2, ETS2, PSMB8, PSMG4, ARHGDIB, SNRNP200, TTC39B, PRRC2C, H1-10, RUNX1, CSNK1E, TMEM71, TPP2, NUP153, ISG15, PTP4A1, RNPC3, ATG3, CHMP2B, KDM5A, SUPT7L, ZNF740, METTL8, TET2, MYL12B, SMAD1, CD52, XRRA1, NDUFB3, TMEM120B, PPP6R2, BMS1, ZNF800, MGLL, WDR75, NENF, DAZAP1, ECHS1, ZDHHC20, GNL2, SMC5, PCID2, ACSL3, RBMS1, ZBTB37, NPC2, ABCA5, PSIP1, SRRT, CSTB, PIP4K2B, POM121, FBXL20, LCOR, DNAJC2, IPO5, SBF2, MPPE1, TMEM205, SUCO, SLC12A7, LEMD3, FEM1C, DRAP1, MGST2, FBXW2, LRRC57, STARD9, GNB5, STRN3, CEP95, UBA3, ING5, SELENOF, DDX3X, ATG14, ATP13A3, MEAF6, PRR14L, ITGAL, SETX, SNRPD3, ZBTB10, TULP4, MAFG, KCNN4, OGA, SRSF4, TSC2, EEF1A1, MBNL1, OTUD4, SREK1, TRIR, KDM3A, MAP3K4, TDP2, NAA16, CLTA, XRN1, RANBP2, PHF12, ZBTB11, ZBTB20, KRI1, CYBA, KIF22, RTTN, RALBP1, RNMT, EPG5, CPXM1, SERPINB1, SCFD1, FAM135A, DENND4A, H1-5, ATP5MC1, VPS4A, SBDS, PHC3, OAZ1, FOSB, FBXO3, ALPK1, ADAR, SEC11A, PSPC1, SART3, SNRPC, ACTB, FBXO22, TBC1D20, RANGAP1, PSENEN, GGA1, CCDC69, TASOR2, TIMP2, FEZ2, ERICH1, MOB1B, ZYX, CD84, ATF7IP, ST3GAL1, SZRD1, RBM3, CD53, TPP1, TBC1D24, MANF, S100A11, IDH2, MSI2, NUP42, VAMP8, BIRC6, CCNL1, EIF3A, CD2BP2, CCS, WDR7, MYO9A, TIMP1, UBTF, H2AC11, NAB1, RAB3IP, PPP1R15B, PILRB, TAOK1, BAX, POLR2B, STAB1, FXYD5, EMID1, ANKLE2, HLA-B, ZNF281, ZNF787, LRBA, CHCHD10, NPR3, SCARF1, GPAA1, DDX10, USP6NL, SNX1, GSDMD, WNK1, ZNF394, NDUFA11, SCAMP4, CCT2, MAU2, IGFBP7, PHKB, NF1, FAR1, CIAO3, KIF16B, ZMAT1, THOC1, AGO2, BLOC1S2, ARL2, EFHC1, DGKD, EAF2, LARS1, CERS2, GTF2I, SZT2, GCLC, EZR, TMEM59, RNF11, DDX42, CTNNB1, MLX, TSC1, WIZ, MRTFB, AP3D1, UBR5, YEATS2, RBBP7, GHITM, RFLNB, RFC1, CSKMT, DAPP1, IARS1, ITM2A, PUM1, RAB21, USP42, CASP10, RBM39, GOLGA2, CHSY1, PSAP, EEF1B2, COX6A1, YARS1, LATS2, PTK2, RDX, MED10, PSMD6, SECISBP2L, KLF10, ATP5PF, INF2, ESD, HSH2D, H2BC18, PDK1, CARHSP1, UHRF2, DHTKD1, CYTL1, NCOA4, PAK2, BSDC1, H2AC20, CLNS1A, GINM1, IPO7, ZPR1, FAM193B, SBF1, RIPOR2, EIF3E, AGPAT3, DUSP1, CTSS, SFSWAP, DENND1B, ATP5MC2, VEZT, NDUFC2, SENP6, MAPK12, KMT5A, FAU, DCUN1D4, UBE2V1, NDUFB5, NUCB2, EML2, SRPRA, ANKRD28, NSRP1, LENG8, INPPL1, TWF2, IKBIP, IRAG2, HEATR5B, RPAP3, CLEC2D, HLA-DPA1, TOX4, LMAN2, TLE3, TIMM13, ING4, FUBP1, IRF1, MADD, CD63, CDK13, P2RX1, CSAD, ERG, TSTD1, MAN1A1, ANKRD36, BTBD3, TMA7, ENG, PLAC8, HNRNPC, EGFL7, C19orf53, DMTF1, ATXN1, EIF3G, ODR4, SPINT2, DHX29, UBQLN1, RABL6, SUSD6, SDCCAG8, FIP1L1, OSTC, ZNF521, TMBIM6, TUT7, THUMPD1, ERLEC1, GRB10, MINDY2, M6PR, NDUFAB1, TECR, TCERG1, SRP9, HLA-C, LAMP2, RNF44, CEP350, NHP2, GPANK1, RABGGTB, WDR12, AHNAK, MYH9, CDC42, MFNG, PPA1, FDPS, HBP1, ITSN2, TFPI, IGF2BP3, TARS1, SLC40A1, UMPS, MTAP, CASP2, FOXO3, FBRSL1, RELT, INPP4B, ANGPT1, KMT2E, SERTAD2, CLIP4, ABO, SETD5, CKLF, RBM25, LSM6, FAN1, PNKD, FKBP5, FAM133B, HINT1, TMEM181, ARHGAP5, PPP2R5E, CREBBP, PPIB, MAP3K1, NUP205, DNAJC1, UNKL, EMILIN2, TUFM, ESYT1, CCAR1, TSPAN32, MACROH2A1, NDUFC1, SPN, DDHD2, GOLGA4, SMIM26, RPLP1, CTSW, IMPDH2, PDIA6, MTHFR, MIF, IP6K1, IGLL1, TARDBP, SLC25A3, AMPD2, CYC1, EMP3, CSE1L, BTG2, CLCN7, SNRNP48, RSL24D1, CSDE1, DLG1, NBPF14, P2RY11, NHLRC2, NAMPT, MED6, NEMF, PDE12, UQCRB, TRMT11, ZBTB8A, SCARB2, HNRNPH3, LSM2, ACAP2, SCAF4, ULK4, DENND11, ARMH1, OCRL, TBC1D15, TRPC4AP, SKIC2, LUC7L, TMEM107, PHKA2, NR3C1, LUZP1, TRABD, CTSD, PDS5B, VPS28, ATXN3, HOXB4, PHF1, U2AF1, GTF2F1, USP38, RMND5A, YLPM1, ATP6V0B, SNRNP70, CST3, KIAA0319L, TSLIG3B, FYTTD1, SMAD5, VHL, LSP1, KAT2A, RC3H2, FKBP11, LRRC37A2, PRKX, MYL12A, EIF3B, UQCRH, RILPL2, ULK3, ATP5PO, WSB1, ANXA1, NRDE2, NME3, RANBP1, NUDT1, SHPRH, STAT5A, MAPKAPK3, KLHL23, MYLK4, TRRAP, STK26, DBI, CPT1A, HIPK1, KAT6A, YBX1, PAFAH1B2, SSB, KLHL24, SCAF11, CD81, AHCTF1, TCF25, RIPOR1, YBX3, KMT2A, PGRMC1, PSMB6, KDM2A, BAZ1A, PTEN, CUTA, TXNL1, MEIS1, PTMA, YWHAB, SIRT1, GADD45GIP1, NPAT, KLHL5, CFL1, PRSS57, GNG5, NSUN6, SMPD4, ISCU, CNOT7, YWHAH, WHAMM, EXOC6, UBE2R2, PHF7, MATK, NUB1, FTH1, SCAPER, SET, MGST1, CXCR4, ZNF124, FAM78A, SMC4, MCTP1, PHF20L1, OS9, MEF2C, ANKRD26, NAA30, USP33, ITGA4, FAM219B, MLLT3, TPR, SLC25A36, SLC17A9, TTC3, ARL6IP4, USP34, SP100, TCEA1, ANKRD12, SPINK2, NDUFS6, ATP5F1D, RNF170, EIF3K, ST13, RREB1, CDCA7, STX16, HERC1, TXNIP, CDC73, ANKRD49, CWC15, AKAP9, TMEM208, RAPGEF1, PLCB2, PAPOLG, RIOX2, CDK5RAP2, C20orf96, HTR1F, GMFB, TXN, GRN, CPNE8, BLTP3A, RBPMS, YY1, BOD1L1, TOP2B, CSTF3, CCDC93, CNPY3, TNPO2, CLINT1, VMP1, CYFIP1, RLF, STAT5B, RNPS1, COX6C, EMC7, PHTF2, S100Z, CLIP1, TSPOAP1, USP22, TSPYL2, MT-CO1, ARRDC3, MAT2A, LAMTOR4, EHMT1, CYBC1, RALGAPB, HLA-DQA1, KIF1B, TRMT13, NEDD8, ZCCHC2, GIGYF1, CD79B, PLEKHO1, TNRC6A, HLA-A, NDFIP1, LCORL, RERE, IWS1, POLR3E, HEMGN, TNK2, ZDHHC8, RAB2A, ATP5F1E, NAA50, CHD2, TAF9, MRPL43, USP51, CFLAR, CHD3, FAM193A, IFI6, UGGT1, MON2, NCSTN, PIN4, LY6E, ITPR2, CDKAL1, ZNF519, DLD, ACTG1, C1QBP, MPHOSPH9, GLS, STMN1, ATP5MF, NXF1, WASHC4, NCBP2, PARP6, RNF20, DENND4C, TMEM38B, SKAP2, RBFA, LBR, C6orf62, FAM168A, ERC1, ANKIB1, ATG16L2, MAP4K5, PNRC2, SELL, ANKS3, MAP4, DDX55, SMIM7, BCL2, EPB41, RACK1, MRTO4, ZMYND8, MIB1, CANX, DIPK1B, VPS13C, PCM1, HECA, CAPRIN1, GANAB, MAP4K1, TUBGCP5, ABCC1, NOAZFP, RRAGB, ZNF785, PSMB5, UBN1, IMMP2L, SYNGR1, MROH1, TMEM160, DDIT3, NOP53, GTF2H2, PIAS2, EREG, ABCE1, MT-ND2, XPNPEP1, TRPM7, IGF1R, DAD1, NAA40, MT-ATP8, RAB14, NME1, MORF4L2, CALR, VCL, HLA-DMA, GATC, DHFR, KRR1, CSNK1A1, RRN3, ARIH1, ACADM, COX6B1, MTMR6, ZBTB7A, PDIA4, NBN, ZNF638, WDR26, SLC75A1, RSRC2, TSPO, MPG, STARD3, CORO1A, ZNF891, H1-0, SLC25A5, UIMC1, MSRB3, TSC22D3, ANKRD50, CDK6, EPS15L1, JMJD1C, RNF181, FTL, NOP10, AREG, HOXA5, FLT3, KAT7, ATP6AP1, BCL7C, USP47, L3MBTL4, RNF145, STX10, GLUD1, DYNC1H1, RBBP6, TP53BP2, ZFP36, CYTH1, SIPA1, MRPL57, PEX26, RTN4, NDUFA2, SELENON, GGA2, SLC9A7, PAPOLA, BLM, NPIPB4, ATR, BDP1, CASP6, DFFA, SLC35A3, MCTP2, ABRACL, MBD3, HNRNPA3, SPEN, ID1, GYPC, TAPT1, MACF1, GSTP1, LRCH4, ZNF644, RNF168, RNF216, BNIP3L, UXT, PRDX5, RIC1, PTPRE, LMO2, TMEM106A, UBL5, COX7A2, HLA-DQB1, CHCHD2, PRPF8, PDIA3, ATP6AP2, PAG1, COXFA4, MZB1, ATP5MC3, PFDN5, SUPT4H1, KIF20B, DMXL1, CAPG, DGKZ, MIER1, RPAP2, TACC3, MT-ND3, CYLD, POU2F1, MZT2B, NUCLEOLIN, C21orf58, LMO4, KPNA3, NREP, COPS6, UTRN, UBE2I, ETV6, WASHC1, PRR14, ALKBH7, HSPA4, ARK2N, ZNF528, MRPL42, COX5B, TMEM161B, DSTYK, AGO1, RAP1B, SMCHD1, GAPT, S100A4, SH3GLB1, TPM2, PHF3, BBLN, ZNF451, SIN3B, ID2, USP3, SSR4, DNAJC15, ZNF606, BNIP2, SASH3, PRDX4, INPP5D, CCNI, GNAQ, AKAP17A, CWF19L1, PSME1, C1QTNF4, TUT4, WDR33, PA2G4, TMCO1, ADAM28, CCT5, MICAL1, CNOT3, TAOK3, FAM228B, SGSM2, GOLGA8A, PMPCB, ARPC3, CSRNP1, TFG, TBCC, FHIP2A, SIL1, PYCARD, TRMU, GDI1, H3-3A, HBB, LARP1B, SPCS2, ARL2BP, POU2F2, VDAC1, FAM216A, HMGA1, BANF1, ATP2C1, PRR13, ITFG2, RAD21, SAMD1, SFXN1, EIF1, NCOA7, UBA6, RNASEH2C, ADGRG1, NANS, SMG1, TYROBP, DNAJC7, CDC50A, CCDC7, ELOB, DCTN5, MLH3, CD38, COX7C, PPP2CA, PFDN2, RSF1, ZC3H14, SAFB2, TMF1, MLXIP, SMDT1, ATP6V1F, RIF1, SRGN, RAB27A, HOXA3, ARHGAP25, ANKRD10, BAG4, YTHDC1, IST1, MED12, PPP3CA, SETD2, KANSL3, ATOSA, DYNLL1, CUL3, PRAM1, MAPK14, EBPL, NT5C2, GOPC, KLRG1, SESN1, PRKCB, SYNGR2, MDM4, CUL5, MAP7, UFC1, NPM1, NRIP1, JARID2, XAF1, CNOT1, HLA-F, NAPA, FRMD4B, CCNH, VCP, NFATC2, CPLANE1, SNX3, SNRPE, YME1L1, TMEM14C, MTA2, ZNF107, CAPNS1, TPI1, UBE2D3, NAT9, CDK10, CLUH, DDOST, MAP3K5, TAF3, SF3B1, APC, PRMT1, BTF3, MLEC, SUPT6H, REL, BRI3, ARFGEF2, CDC27, ENTPD4, PTPN7, KIAA1328, PTGES3, CD48, SHISA5, HSPE1, UHMK1, PRPF40A, ZNF512B, KIF13A, SCP2, DNAJB6, LPIN1, ARFGEF1, RELA, PWWP2A, PARK7, USP25, EIF3D, DHX36, LGALS8, ALG13, EIF4G1, CLK3, COX7B, VPS26A, RAD23B, ARAP2, ARID1B, NR1H3, BCAP31, CTSC, MEX3C, OSER1, IMP3, ARPC1B, ASPH, PIN1, MCM3, NBEAL2, EIF4H, VAPA, LGALS1, MSRB2, SNW1, RNF7, SEL1L3, MTREX, DDX56, ADAM10, PITPNB, PURB, CHST12, MED13L, PCNX4, PLCB1, CELF2, RNASET2, FANCL, DSTN, VAV1, BSG, CD74, GATAD1, TOMM20, SRSF8, OXA1L, STT3B, ATXN1L, GNPTAB, CUL4A, KDM6B, HAGH, ZSCAN18, ESCO1, MAX, HP1BP3, SLMAP, GOLGB1, BPTF, PRR12, LYL1, LRRC37B, NR2C2, MRPL18, CASP8, ZFAND6, HNRNPL, ARHGAP30, SNTB1, PRRC2B, RAPGEF2, NOP58, SOCS2, NCLN, ELF2, SIAH2, TRA2B, RAB11FIP1, OAF, ICAM3, SSR2, EDF1, ZFP36L2, RALGDS, CALCOCO2, CEBPA, LAMTOR1, PCLAF, NDUFB11, TP53INP1, LPCAT2, CREBRF, TMEM248, SNRPA1, FOXJ3, HSPA5, PAN2, ZNF618, AGPAT2, TM7SF3, MAZ, TFDP2, CHD1, ADD3, LDHA, STIM2, MYDGF, ZNF267, PPP6R3, CASC3, IER2, SGK3, STING1, CDT1, ST3GAL3, RPSA, SELENOH, STK17B, SOX12, ROCK2, PABPC4, TRIM73, APLP2, MZT2A, NDUFA1, MAPK8IP3, PHF21A, GPSM3, BTK, PSMB9, NOL9, KNOP1, OFD1, PPHLN1, PPP4R3A, SF3B6, GUK1, NOTCH2, FNTA, ELOA, EMC10, NRROS, NDUFS5, PLD4, BRAF, TMEM259, PLP2, PIGN, ARLN, FKBP1A, EBP, PANK3, LRPAP1, ATP5IF1, SECISBP2, LDLRAP1, PLXND1, WASL, FBXW11, BAALC, AIF1, ETFB, TBCA, REEP5, EPRS1, ANKRD44, HLA-E, NOP14, APBB1IP, GTF3C3, SLC30A7, ASH1L, PCMTD2, EIF4G2, KDM4B, CHAF1A, HDGF, FAM120C, FKBP4, ATRX, CEBPZ, RAC2, CCDC12, LUC7L2, SDHA, FGFR1OP2, NUMA1, HLA-DRA, ATP2B1, TMEM156, UBE2Q2, AKAP8L, TYMS, RC3H1, RFX7, TMEM18, RPN2, PCNP, SPECC1, TCF4, CNST, PSMD7, EIF4ENIF1, ADAM17, PNPT1, SRSF7, WDR73, STAG2, FLVCR1, DDX54, OSBPL8, DELE1, CLIC1, MPO, PIK3CD, OPA1, ARPC2, GMFG, JUP, CD34, ATP9B, ARID4B, MCM4, MT2A, BRD7, PPP1R18, TPT1, USP15, CDK5RAP3, ZFC3H1, XPO1, TMEM258, TMED9, CALN1, BAZ2A, ITM2C, BCLAF1, GAK, FAM91A1, KAT6B, H1-2, YJU2B, PSMA5, PRELID1, LGALS9, USP4, ODF2, ABLIM1, ZNF273, KCMF1, FAAP20, EVA1B, EXOC1, NLRC5, RFX3, CENPL, SPTAN1, HSBP1, APPL1, CLEC11A, KRTCAP2, HELZ, SLIRP, EVI2B, HNRNPH1, QTMAN, GRAMD1A, URB1, PKD1
Column: 41467_2024_54290_MOESM10_ESM.xlsx-Supplementary_Data_8-Unnamed_3

Paper: PMC11561093 (part 1 of 2)
